Paper: PMC9330219 (part 2 of 7)
Source: Rummagene, which extracts columns of genes from supplementary tables. Genes are given as human symbols even where the study used another organism, and not in the table's order.

Column: DataSheet2.xlsx-Table_S5-Unnamed_6
Caption: Click here for additional data file
Genes (1947): TRAM1, ZNF503, FAM222A, AMOTL1, KAT6B, COQ8A, SLC16A1, GUK1, SYNPO, GLCE, ZDHHC20, GMPPA, ZNF460, IDH3G, ZNF319, GMEB1, DEF8, JMJD1C, FURIN, WDR6, MRPS18A, SEMA6B, MIB2, TFAP2C, RAB42, MYO6, NME3, ZCCHC2, NOL11, FAF1, NIPAL3, INO80, PABPC4, SCAND1, GSPT1, RASSF7, TMEM106B, BAD, ZBTB14, TBK1, POGK, DPY19L1, LZTS3, SETD2, MFGE8, APOBEC3B, CC2D1A, MORC4, GTF2A1, EEIG1, WDR43, TNRC18, ELOB, LIMD2, AIP, TTK, VMP1, WAC, SPP1, PEX6, GALK1, TUBB6, LRP12, NR2C2, ZNF513, PPP1CA, FHIP2B, AHR, TNIP1, STARD3, TXNRD2, RACGAP1, GNAI3, HSPG2, XRCC1, VGF, TMEM40, SPPL2B, MANEA, AEN, NSMF, ESF1, ARID3A, RPL22L1, MAST3, NECTIN3, EMC10, PGLS, TOPBP1, ARFIP2, CST3, ZFC3H1, ESYT2, INO80E, MNX1, SETBP1, DNAJB5, PHLDA1, ETF1, CNOT6, RIF1, TRIR, ZNF367, PI4KB, CD70, PTGR1, SAR1A, PLK2, FSCN1, LMAN1, COX6A1, TESMIN, DKC1, NEURL4, DHX9, DNAJC10, HSPA14, ARF5, ZNF146, TPX2, SNF8, SNX30, CAPN10, PNPO, CCDC138, FKBP8, ITPA, MCRIP2, IQCE, CPSF7, TSLIG3C, PRKAR1A, PARP10, PMAIP1, POLR2E, EVPL, OTUD4, GPD2, GPBP1L1, ERRFI1, AMH, ARSB, SKIL, ETFB, ACER2, TEP1, ENDOG, RPSA2, KLF13, THOC1, CELSR3, OGT, SLC2A6, MT-ND4L, FAS, PMP22, NRIP1, OS9, AGPS, ABCC10, HNRNPA2B1, TNPO1, THAP12, SERTAD1, NFKB2, ICE2, RNF7, ELOVL5, CMSS1, CAVIN3, TCEAL3, VPS13C, EHD1, HYAL3, BUB1B, FBXO27, NID2, ARGLU1, TRIM59, CEP55, HAUS5, QSER1, CPSF2, LYPLA2, PLS3, TCIRG1, NKD2, CAMK2G, DIPK2A, TNRC6A, RBM15, SFN, DCK, METAP1, SLC66A2, GTPBP10, NAA15, HSPA9, ARHGEF17, AGPAT2, GSN, APOBEC3C, TFDP1, MBNL1, TMEM208, MVP, DYRK1A, SEMA3C, PGP, SENP1, GAS6, TSPO, CSNK1G2, PDZD8, PLEKHF1, RBM26, MPP2, NKX3-1, RFC5, HMOX1, RRBP1, FLYWCH1, TP53INP1, SIKE1, TOMM20, MYLK, CYP2S1, GNG12, HK2, ZNF507, TMEM129, EXOC8, PML, KTN1, MEGF8, PPP2R2A, ZBTB33, KBTBD2, TDP2, HSPA12A, ZNF721, FDPS, TIPE1, ACCS, ZNF79, POMGNT1, IFRD1, MAN1B1, SESN2, GOLGA4, STK25, MTDH, SLC37A1, TBL1XR1, SF3B1, HMGA1, DNM2, CDV3, ESYT1, PLOD2, ISCA1, PAK2, OSBPL7, KRT8, MEAK7, DHX36, NFIA, RNF19B, NOSIP, USP16, DNPH1, RDX, EVI5L, SELENOI, PRRC2C, ACAA1, ATF1, PRPF31, CHTF18, PLXNB2, USP12, FMR1, SCAMP5, ATG3, VPS37B, CGGBP1, KIF1C, PDLIM2, RPL18, PMM1, EVA1B, TNFRSF10B, PAICS, DHX29, USP7, TP53I13, PPP1R12C, MCMBP, TOLLIP, USP25, CCDC85B, LSM7, HSPD1, NUP58, IPO13, CYC1, TMED2, DKK3, CENPL, SLC2A8, GPR108, TSSC4, GINS2, CDKN1B, TRIP10, NUDT22, UBXN2B, NASP, EFR3B, ASPM, MKKS, DPP8, PRAG1, GGT1, CHD1, QTGAL, CCDC106, POLD4, PEX16, SAMM50, XRCC5, MPZL1, PNPT1, PITPNM1, MKNK2, MRPL4, DHX38, SUMO1, EPHA2, NDUFS7, NHERF2, CDC42BPG, SELENOO, COL27A1, BTG2, FADS1, AGBL5, UGGT2, SP3, REX1BD, A4GALT, ISYNA1, MPV17L2, CITED4, ACAT2, ASXL2, RELT, SHLD2, CAMKK1, PUM2, TXNRD1, PPP1CC, COX8A, ANKRD28, IL6, ISCU, MAFK, NRAS, PEG10, SUSD6, ZFHX4, THBS1, NEBL, TRAPPC9, TAOK2, SNX5, TPM4, PPP2R5A, PPP4R2, PPIG, TFRC, ASF1B, TPRA1, NDUFS8, ZNF484, FGF2, FAH, TGFA, STOM, GPRC5B, SMC4, GNB2, COIL, DMWD, CAND1, HJURP, STX10, PLEKHH3, PAXX, AGO3, KIF15, AMZ2, WDR12, TMEM205, YIF1B, MRPL43, HSP90AA1, CCNL1, MZT2A, CARD19, GLO1, UBTD1, ARPP19, ITGB1, ZNF444, CDC6, FBXO5, SRSF3, HSPA4, MAP7D1, PLEKHG4, FBXO44, WASHC4, PFKL, OTUB2, CAAP1, FXR1, IDH2, ATP6V0E2, WASL, RPS6KB1, POLA1, SRP9, SPR, CORO6, TNNT1, DTL, MAMDC4, RNF181, LUC7L3, GPRASP2, ZNRD2, LAMB2, OPLAH, STRAP, ARHGAP21, SHC1, TFG, QKI, SLC52A2, CACTIN, PIGQ, TUBB2A, PHETA1, COL6A2, DLG5, MYL6B, LENG8, INA, FUBP1, TNFAIP3, DOCK6, PLAU, PSMB4, ZCCHC10, ATRX, CEP164, NUCLEOLIN, UNC45A, PPP4C, PLXNB1, EIF5, PTGES2, METTL26, PRKAA1, CALU, NEU1, POLH, RBMS1, RBPJ, SLC75A1, LIN7C, SLIT3, JCAD, RRS1, TOMM70, CXADR, RBM38, PUS7L, TP53I11, VEZF1, GJC1, SPG7, FBXL18, TMEM54, ANP32B, RNF145, SF3B6, RANGAP1, RHOC, AJUBA, DDX17, ADRM1, SYDE1, NUFIP2, PLSCR1, EXOC5, PGGHG, PARP3, DDIT4, NPDC1, SEH1L, VIRMA, CNPPD1, PSMB8, OPA1, SLC25A29, SLC35E3, SSH3, UROD, PAPOLG, SPHK2, DPP7, CEP170B, DHFR, SLC38A2, APBA3, KRT15, BCL2L12, ATIC, MIDN, SRRM1, STAG2, ARL6IP1, HSP90B1, EIF6, SARS2, DHX15, RRAS, SAT1, PBRM1, MIS12, EBAG9, P4HA2, ACTR3, ORC5, TM7SF3, KIF14, ZNHIT6, SMARCA5, PM20D2, BCL2L1, CAPN1, ABCD1, DAGLA, GPSM1, TNFSF9, HMG20B, SEC11C, RPL18A, ABCC4, TAF1C, IGF2BP1, TOR4A, PHLDA3, RNF13, CKS1B, C11orf68, COMT, CSDE1, FBXO30, RHOT2, HSF1, NLN, NAP1L1, INF2, NSFL1C, WDR81, NADSYN1, AHCY, ICOSLG, TKFC, FBXL19, XRN2, KYNU, EXO1, RPRD1A, DCBLD2, PTK6, MICAL2, PRDX5, CUL3, ASF1A, STAT3, IER3IP1, PPP1R15B, RRP7A, FAM3A, WTIP, AFG2A, MAPK11, KANK3, AKAP12, AK1, MDC1, IL32, KPNB1, PRKAA2, DMPK, CSF1, ZNF518A, TLE3, CCZ1, SLC38A1, CHML, MOGS, NCOA3, SPRED1, PLPPR2, SLC2A4RG, CTU1, MORN4, EIF3E, NAA25, ZMPSTE24, ATF7IP, SMC5, SLC25A42, CRAT, DLL1, PLCXD1, GMIP, STAG1, GINS4, NAMPT, GALNT1, HELLS, TLCD1, AR, FBXW2, PSIP1, GREB1, NUP54, MCM4, RAB3B, UTP14A, CD82, FMNL2, HSPA13, SPATA18, SLC25A24, BMI1, PI4K2A, ENOPH1, OSGIN2, CFL2, CD24, SUCLG2, MAN2B1, RRM2B, TSPYL1, HOMER3, CES2, PHB1, KIF3C, SUPT16H, NINJ1, SRSF2, SMIM15, ZDHHC16, E2F1, CRYBG1, DPY19L3, MFN2, DDX21, ALKBH7, SETD5, ZDHHC6, NOP56, PLIN3, KCNN4, H1-0, YTHDF3, RAB32, LPP, GRAMD1A, MEGF6, ADGRE1, GSTO1, EIF3J, CBX3, NDC80, STRN, DNMT3A, ALMS1, PPP2R5B, PITPNB, NABP2, GRPEL2, SCD, SULF2, RETSAT, NPEPL1, RBM42, PPM1D, CDKN1A, SCARB1, NIBAN2, GCLC, CPNE2, SLC4A11, THUMPD1, UNG, SRA1, CHORDC1, WEE1, EPHB4, SIRT2, IPO7, KIAA1958, SSNA1, HELB, AP1G2, BAIAP2, EBI3, HSD17B10, ENAH, ATP5F1D, USP35, ZMYM1, ATAD2, MEX3C, LRP1, TMX1, NOLC1, KIF11, SORCS2, BBX, PDE4D, IER5, HSPA4L, MGRN1, NPR3, GULP1, UBE2E1, FRMD8, TMEM94, SLC9D1, PIK3R3, ACTN4, C1QTNF1, SCRIB, DUSP14, KPNA4, CDR2L, SUZ12, GPAT3, IL6ST, WBP1, EI24, RPS2, FAM111B, DKK1, MPHOSPH10, HNRNPDL, NDUFS2, PXDN, HSPA8, MCOLN1, MDM2, ARRDC3, USP20, TARS1, PNPLA6, PRP4K, TMEM123, ARHGAP27, LMO7, RECQL4, RTN4, GOLT1B, ITM2C, CTDSPL2, TMEM161A, ARFGAP1, CARD10, PDXK, VAPA, DCLRE1A, AGFG1, ZFP91, ZFYVE21, TMBIM1, PSMB6, PHPT1, GRHPR, PDLIM1, NR1D2, APBB3, MTR, SERINC1, FAM241B, HIP1R, PRELID3B, RPS9, BLOC1S2, SPATA20, PPIF, ATF6, CASP8AP2, APBB1, HLTF, CEP250, VPS26A, TMEM132A, ANAPC1, ABCB9, CAPRIN1, AIMP1, ATP6V0B, SNAPC1, BAG5, CENPX, ZNF180, TPRN, HLA-A, KCTD9, HMGCL, EPN2, SMIM26, UBB, LRWD1, EML3, PICK1, ARHGAP29, YWHAZ, ARRDC1, DTYMK, BMP1, ERAL1, UBA52, SHTN1, APLP1, DBF4, SMNDC1, GAS2L3, PLAAT3, CENPE, GNA12, CCNI, CCS, SLC48A1, RPL13, MICALL2, TYSND1, GPC6, FAM168A, MZT2B, CCDC142, CDIP1, ZNF428, AURKAIP1, STMN3, SERF2, CLTB, LTBP2, ZSWIM8, LEPR, KNTC1, CEP97, ST3GAL2, ATE1, NBN, RRP8, MOB1A, TMX3, MLF2, SLBP, KIF5B, SLC4A2, TMEM171, PTAR1, PALM, FDXR, SMC3, CDK12, GSDMD, TMEM131, CCDC71, BPTF, CCDC6, EIF3G, OLFM1, NPTXR, NCKAP1, TMEM63A, GINS1, TMEM250, NTAN1, RIN1, PRPF40A, CAPZA2, LRRFIP1, GTF2F2, ITPKC, HNRNPF, MARVELD1, MMGT1, KLHDC7A, TMEM92, UNC13D, THAP5, XPO5, TAF1, PPP1R3C, PPP1R16A, SDC3, LARP4, GET3, SLC43A2, KCTD11, MPV17, ARL4D, WFS1, NDC1, KPTN, TESK1, DYNC2I2, DPYD, PAQR3, WDR76, AHNAK2, CEP135, C3, ZC3H12B, PSMB3, FOXA2, GM2A, RBM39, LDB1, LLGL1, UBE2D3, CUL5, VDAC1, PEA15, PDS5B, MCM8, PTGES3, NAA16, MAP3K2, PCNA, FBXL20, GAS2L1, MIS18BP1, FBXL6, LIG1, HNRNPU, NOL8, CIC, KLC2, SRSF11, ZBTB7B, GDF15, TNFRSF10A, NCDN, GDI2, TMEM41B, SMC6, LDHA, STXBP2, CLP1, NCLN, BPNT2, CDC27, ATXN1, GPS1, B4GALT2, HSD17B14, LAMB3, RNMT, GTF3C4, AKT2, WWOX, ARL13B, ENGASE, ZC3H15, SRPK1, MAT2A, SEL1L, EIF4B, BBS4, KAT2A, G6PC3, FOSL2, PROSER2, LDLRAD3, ANXA4, RPAP3, DBNL, TM9SF2, SMC2, HRAS, PPM1B, SCAF11, ZNF385A, OSGIN1, PHLDB3, EIF4A2, INPPL1, ERCC6L, RAP2B, NUDT21, BCKDK, MTX3, TPRG1L, KMT2C, RPL17, IL27RA, PACS2, VPS16, GNPNAT1, KIF18B, MED24, HDAC2, NRP1, ABHD8, PRKCZ, CKAP5, SEC61A1, UPF2, TAP1, B4GAT1, WDHD1, COMMD10, CTSZ, DNASE2, NIPSNAP1, CREB1, GPX1, SH2D3A, CDCA7, SLC25A40, TP53I3, TWF2, IFRD2, UBE2R2, BAG2, CLIC4, MOV10, LRP10, NXN, CDCA8, NUBP2, ADAM12, CHAC2, AKAP17A, ERO1A, LY6E, CFAP97, EEF1A2, COL16A1, NEDD1, ABCA2, MLPH, DRAP1, TMEM258, FBXL15, ARVCF, DNTTIP2, TMEM38B, E2F7, PLK3, SERPINE2, INSIG1, JOSD2, GABPA, DHRS7, TMCC2, CUTC, HAUS6, LCAT, KDM4B, TMED5, PPRC1, AKIP1, PIM2, SHISA5, PXN, PEAR1, PANK3, STAT5B, BUB1, LAMTOR4, SYPL1, TNIP2, PPAT, SLC38A10, FOXJ3, DAPK3, FANCC, CCDC91, PTPRS, EIF1AX, CCSER2, TPR, TUBB4A, ERLIN1, BBC3, PTPN11, FHIP2A, AGTRAP, TAF1D, TRIAP1, SNX6, SLC47A1, RSRC2, ARL8A, G3BP1, POLR2M, ZMYM2, SNRNP25, ADPRHL1, CEP63, PLK4, UBE2J1, ALDH1A3, TICAM1, AVL9, NEDD4, PLXNB3, POLR3G, MAPK8IP2, POGZ, REEP2, VIM, LRPPRC, CDC5L, SAC3D1, AP1S1, TRDMT1, SDC1, FLII, TASOR, IGF2BP3, BRMS1, SDHA, KLHL27, IP6K2, GATA2, HLA-B, TRIM3, NDOR1, DIS3L, PLEKHA2, SCFD1, YWHAE, CDK6, OPTN, CCDC34, PGK1, CUL4B, SET, GPR137, ZBTB17, PTOV1, ERI1, MINK1, ZNF644, GLIS3, TDRKH, TMEM160, NFIB, ALDH3A1, IRF3, ARB2A, NIPSNAP2, CMPK1, GSS, SLC12A4, CSNK2A2, RAC1, NKTR, VAV1, MICOS13, MPHOSPH9, RAB10, CCNB2, THRAP3, TMEM63B, SLC7A11, DGAT1, UGDH, CYTH2, CHST3, GTF2H1, GMFB, NME1, CDH4, MED15, LZTS2, GPC1, MGAT5B, CCDC9B, SRSF10, PLCB3, ATP6AP1, RBPMS, S100A3, MRPL1, BRD4, ALDH16A1, UTP20, BCAT1, S100A16, TMED7, LMNB1, ARHGAP11A, ATG2A, DRAM1, RUSC1, FBXW5, FOXN2, NACA, ATP5MF, GLTP, IL4R, MAP3K11, NAA10, PRPF39, SFXN3, RTN3, LTBP3, SACK1H, FOXN3, ATP8B2, KIF23, MCAM, AMDHD2, RTL8C, EXOC7, FAU, NOP53, IRF5, FBXO22, MMS22L, FAM168B, ZNF354A, RPL9, DARS1, PLD2, UBALD2, HBEGF, DGKA, SGSM2, TSC2, MET, PLEKHM2, PPFIBP1, RSL24D1, SREK1, NFE2L2, PLXNA1, ZMAT3, OTULIN, PACSIN3, FARSB, ZNF24, TRADD, TRA2B, EIF2S1, OAS3, WWTR1, SCRN2, UFD1, DBNDD1, ACSS2, INPP1, ETAA1, TSPAN15, GALE, HLA-C, SPAST, RPL10, GRAMD4, HTT, TRIM8, USP39, ORC4, ASPSCR1, CTSC, BMP6, THOP1, KCTD3, ELAPOR1, PGAP6, BCL7C, MIMS2, XPO1, PIEZO1, CHPF2, KCMF1, GAMT, ECT2, ABCA3, MELTF, FSD1, LBR, EPOR, ATP6V1F, ROCK2, TIAL1, NLRX1, E2F2, NHERF1, DDX54, MED13L, BLVRB, ZFX, KIF20A, CD59, LGALS3, UTRN, TFPI, MOB4, TM9SF3, GNG4, PLAGL2, PTPRF, PSME2, POLR2I, PAWR, U2SURP, ZFR, MAPK6, STT3B, PSMD2, TYMP, KDM3A, DTX2, DDX3X, MT-CO3, CUL7, CREB5, MRPL27, DCTN5, TIPIN, SDF2L1, INTS13, MAP4K4, PDXP, G2E3, PRKCA, DENR, PPP1CB, RANBP2, CELF1, LCLAT1, EME2, PTTG1, MTCH1, NAPRT, ZNF273, RNF215, FAM50A, ASPH, DCP1B, PDK2, ATG5, TRAPPC1, RSL1D1, ARHGAP17, COXFA4L3, TNFRSF10D, PCBP4, MRPL12, GAA, AQR, FAT4, GALNT18, SLC4A7, NTPCR, LARS1, VPS51, GCLM, S1PR3, ZBTB41, ZFYVE1, YIF1A, MID1, CLPP, MORF4L1, WDR89, SFPQ, TRANK1, RABAC1, ADAM9, MVB12A, ECE1, TNFRSF25, MICALL1, TM7SF2, HIF1A, RPS6KA3, ICE1, ERBIN, DDR1, CBR3, NR2F6, DDX1, NOP58, NEDD4L, PDS5A, LARP1, NDRG4, HDGFL2, MRPL19, IQCN, NETO2, ARHGEF1, ERCC2, ZNF512B, CCT6A, PCED1A, BCLAF1, ACSL4, MVD, CENPW, FHL2, ZBTB2, CRIP2, AMD1, PCYT2, SACS, CHEK1, HABP4, STK11, PLPPR3, ACAP3, IDUA, SH2D5, LIN54, SH3BGRL3, NUP153, C1orf122, CSNK2A1, PDGFA, SGO2, PPP3R1, VMA21, SERBP1, RPS15A, ANO6, UBE3A, NT5E, PLK1, CUEDC1, IFITM2, PTP4A2, SRSF4, LMNA, SYNGR3, KMT5C, RBBP6, STK10, RABL3, ANAPC2, EHBP1L1, LATS1, MAP4K5, TGFBR2, MCM10, TUBB4B, ZNF148, OCIAD1, MED12, HES2, PIGK, XRCC2, CEP131, CISD3, LAGE3, SLC39A13, REEP3, TMPO, CCDC124, RAD21, ACTA2, UHRF2, SLC16A7, SBF1, TRPT1, SLX9, S100A13, ZNF639, COL6A1, TYK2, BCAR1, PGPEP1, MYOM3, PHC3, UTP18, PLCD3, UBXN11, NAPG, EDA2R, PAPOLA, RAD23B, MAP4K2, SLC44A1, AIFM2, PDZD4, YTHDF1, MPP3, MRPL50, SEC63, UBA2, AKR1C2, ACADVL, USP37, SRSF9, WDR90, RPS6KB2, DEK, XPOT, ELFN2, TRABD, NOTCH1, HNRNPR, PSMC3, TIA1, BCCIP, IDE, TMUB2, RPS3, UBE2V2, ID3, SHISA4, SYNCRIP, AP2S1, FBXO45, DICER1, FEM1B, SNRPD1, CDCA2, SLC16A5, CENPF, NRBP2, DYRK3, TRPC4AP, PRKX, H1-10, FCGRT, HACD2, ATP2B1, KIFC2, COL12A1, TANC1, FBXO6, SP1, MTCL2, SDSL, ITGA3, SESN1, ATP11C, ATP5PB, RPS27L, FADS3, RHPN1, RB1CC1, INO80D, DDX18, DDX6, CCND1, PRELID1, AHCTF1, C6orf62, NUCKS1, PKN1, TRAF7, HSD17B11, RBM27, HMOX2, RLF, SFT2D2, IRAK1, DDB2, TMEM175, FAR1, FCSK, RHBDF2, TUBA1A, CDC37, EHD2, FIS1, NBEAL2, SLC71A2, STK17A, ABCC2, STUB1, DHDDS, TTYH3, PIDD1, CCNG2, MRPL28, CDH24, PLXNA3, TOM1L2, GMDS, CORO1B, NAGK, PHTF2, AKR1B1, SLC10A3, TSPAN17, NUP50, RRAD, PSMB9, TMX2, CUEDC2, TXNDC5, WDR36, SMOC1, DOHH, CDC20, ORC1, CHRAC1, LARP4B, PDIA3, PLEKHG5, PUM3, PIN1, COPS2, TGM2, PWWP2B, PYROXD1, PRKD2, RHBDF1, PPP1R9B, CCNG1, RAB11FIP2, HEATR1, MCM3, ACTR2, CDK5, AP2A1, CRKL, DLGAP5, SIPA1, FLYWCH2, PPA1, ADAMTS7, MCM2, PRXL2A, AGPAT5, SPSB2, NEO1, TRAF4, UNC93B1, UBALD1, HSPB1, GNL3, ALG13, ANXA1, ZFPM1, PHF3, TCF7L2, NDUFV1, TWF1, BAX, MCM6, RFXANK, MSH6, SH3GLB2, ABHD2, EVI5, HAGH, BRCC3, URGCP, LRRC75B, HDAC1, FHOD1, PRMT3, TBC1D2, SLC16A3, RFNG, COMMD4, GOT1, SLC66A1, TMEM161B, GATD3, LRRC58, MYC, IFI27L2, COL7A1, RUVBL2, BAZ1B, SYNGR2, ARAP1, SPDL1, DCXR, AZIN1, ELK4, CRELD2, SRXN1, BNIP2, PRPF38A, PPM1F, NECTIN2, UBXN6, MAK16, NEGR1, SPINT2, TNFRSF14, CYFIP2, RLIM, DDAH2, EXOSC4, BTBD6, ABHD17A, CREBZF, MICAL1, NEURL1B, IGFBP7, GLS, TSPAN14, MOB3C, FTO, INTS1, CENPT, NOL10, RPL22, SEMA4B, ANK1, ABHD12, ADA, CCT8, RFX5, ARFGAP2, COPE, TES, FARSA, CKB, SINHCAF, VSIR, CCNT2, PTPRU, ECHS1, MAGI1, CALM2, GADD45A, SEC62, PRKCD, JUNB, RETREG2, NDUFA8, DUSP4, PFN1, IL1R1, DBN1, PNKD, RCCD1, ASAP3, TUBA1B, MDM4, YOD1, TSLIG3B, NUDT14, ANP32E, TLE5, BLVRA, UGCG, AGRN, SLC12A7, HACD3, PABPC1, TRAF1, ANKRD9, RABGGTA, FAM20B, DPYSL4, MCM5, CERCAM, SPCS3, TBC1D15, PHF1, VPS28, GNA13, ATP13A1, DSC3, AP2M1, MROH1, CS, SPEG, AKT3, MXD4, E2F8, ELF1, MAPK8IP3, UCKL1, EML2, CYBA, SMTN, CYB5R1, PPP2CA, CIB1, TNFAIP1, ABCA7, FAF2, IVD, HSP90AB1, B3GAT3, CLIP2, ASTN2, ANKRD50, EIF4G2, ATF3, UBA6, EPS8L2, NACC2, USP1, DEPDC1, GFUS, SMCHD1, KCNF1, PPP3CB, DUT, TENT4A, EREG, ZNF207, TMEM120A, CANX, MED13, SLC27A1, PRR14L, NPM1, SRSF1, LRPAP1, ABCE1, NXT2, TOR1AIP1, XYLT2, LGR4, MR1, HSPA5, LACC1, PPP1R12A, TMED10, TRPM4, NLGN2, SMS, PLCXD2, SLC12A9, MRPL14, RAB1B, GIPC1, ACSS1, THSD1, ZWILCH, ANKRA2, SLK, MAP3K20, MAPK1IP1L, TUBG1, PHF14, CLSPN, MGST1, CCDC80, TAOK1, NHLRC2, TJP1, TEDC1, PRKAB1, ALDH1B1, HTATSF1, KAT6A, PDF, AAGAB, MYBL1, CYB5R3, WAPL, CAMK1, HGS, GSTP1, CD164, MAP3K10, BAK1, C9orf78, RPF2, CEBPG, PAPPA, SLC9A1, CA12, STARD7, ZNF219, ABTB2, MYO1C, RPS6KA1, BRAT1, NUDT16, DCTN1, TMEM259, PCBP2, ACSL3, HELZ2, PROCR, IGHMBP2, RALGDS, LCORL, GRN, CEP20, NDUFB2, OSBPL8, RPS19, MKI67, CEBPZ, YWHAG, SPIRE2, DAB2IP, QTMAN, MRPL49, LPIN3, TIMM13, CNOT7, ZNF280C, GSR, IFI6, CDC34, ORAI2, PHF10, RGS17, COX7A2, CCDC90B, KCTD17, SIN3B, NBEA, SLC25A39, TRMT2A, LIF, RIPOR1, SSR3, ALDH4A1, LTBP4, NOC3L, YBX3, ESRRA, NCKAP5L, XPC
